Paper: PMC8261504 (part 119 of 183)
Source: Rummagene, which extracts columns of genes from supplementary tables. Genes are given as human symbols even where the study used another organism, and not in the table's order.

Column: ADVS-8-2101458-s006.xlsx-S_Table_8_1_TCGA-Unnamed_104
Caption: Supporting Table 8.1  Click here for additional data file
Genes (1091): AAAS, AADAT, AAK1, ABCB6, ABCG8, ABL1, ACAA2, ACLY, ACO1, ACOT7, ACP6, ACSL1, ACSL3, ACSL4, ACTB, ACTC1, ACTG2, ACTN4, ADA, ADAM17, ADAM23, ADAM32, ADAM8, ADD3, ADGRE1, ADIPOR2, AEBP1, AGT, AHNAK2, AHSG, ALDH9A1, ALOX5, AMDHD2, AMZ2, ANAPC10, ANAPC7, ANGPT1, ANGPTL2, ANK2, ANKH, ANKRD1, ANP32A, ANPEP, ANXA1, ANXA2R, ANXA3, ANXA5, APBA2, APRT, AQP1, AQP3, AREG, ARFGEF3, ARHGAP45, ARHGEF12, ARHGEF3, ARL4C, ARL6IP5, ARPC1B, ARSD, ARSK, ASCC2, ASCL2, ASPA, ASPM, ASPN, ATAD2, ATF4, ATP5F1D, ATP5PD, ATP6V0A1, ATP6V0B, ATP6V1E1, ATP9A, ATXN7L1, AURKB, AXL, AZI2, B4GALNT1, B4GALT4, BAIAP3, BANK1, BBS4, BBX, BCL11A, BCL6, BHLHE40, BID, BLM, BLVRB, BMI1, BMP1, BMP5, BMP7, BNIP3L, BRD3, BRD8, BRDT, BSPRY, BTBD9, BUB1B, BYSL, C11orf65, C1S, C1orf21, C2CD2, C4orf46, C5AR2, C7, C8B, CA8, CAAP1, CABP7, CACNA1E, CACNA2D2, CACYBP, CALM1, CALM3, CAPN13, CAPNS2, CAPZA2, CAPZB, CASP1, CASP4, CASP6, CASP9, CAV2, CBX3, CCDC141, CCL13, CCL20, CCN5, CCNA2, CCNB1, CCND3, CCNE1, CCNK, CD151, CD177, CD247, CD300C, CD44, CD47, CD69, CD93, CD99L2, CDC27, CDC34, CDC42EP4, CDC45, CDH1, CDH2, CDK1, CDK2AP2, CDK5R1, CDK6, CDKN1C, CDKN3, CDS1, CDT1, CEBPD, CENPU, CEP15, CEP44, CEP97, CERS3, CFAP126, CFAP20, CFB, CFLAR, CHAF1A, CHEK2, CHMP4A, CHMP6, CHN2, CHRD, CHST9, CIC, CKAP5, CLDN14, CLDN6, CLEC3B, CLK1, CLN8, CNN1, CNPY4, COA1, COA7, COL5A3, COL7A1, COL9A2, COLEC12, COMMD8, COPB1, COPS7A, COTL1, CPD, CPE, CPNE3, CPXM1, CREB3L2, CREBBP, CREM, CRISP1, CRTAM, CRY1, CRYBB3, CRYGS, CSF3, CSNK2B, CSPP1, CTH, CTNNA2, CTR9, CTSB, CTSE, CTSH, CTSS, CTSZ, CUL7, CX3CL1, CXCL1, CXCL5, CXCL6, CXCL8, CXXC5, CYFIP1, CYLD, CYP1A1, CYP24A1, CYP3A5, CYP4F12, CYP4F2, CYTIP, CYYR1, DAZ4, DCAF11, DCAF6, DCN, DDX27, DEF6, DEGS1, DELE1, DFFA, DHCR24, DHRS3, DIMT1, DKK2, DMD, DNAI1, DNAJB2, DNAJB6, DNAJC4, DNASE1L3, DNM3, DPP4, DPYSL2, DR1, DRD5, DSC3, DTL, DTNA, DTNB, DUSP18, DUSP2, DUSP5, DYNAP, DZANK1, E2F8, EBF3, ECE2, ECT2, EDF1, EDN1, EFNA5, EFNB2, EFS, EGR1, EIF2S2, EIF4E3, ELOVL7, EMC2, EMP1, ENO2, ENO3, ENPP4, ENSA, EPB41L3, EPGN, EPPK1, ERGIC2, ESYT2, EXOC2, EXOSC1, EXOSC4, EXOSC9, EXT2, EXTL3, EZR, F2RL1, F3, F7, FAM162A, FAM3A, FAM3C, FBXO21, FBXO3, FBXW10B, FCGR2B, FCGR3A, FEZ1, FGF19, FGFR1, FKBP1B, FKBP5, FLRT1, FNDC3B, FOLH1, FOXA1, FOXM1, FOXN3, FOXO3, FRY, FTH1, FUS, FUT4, FZD4, GABRB1, GAL, GAL3ST1, GALNT10, GAS2, GAS2L2, GATA3, GATAD1, GATD3, GBP1, GCDH, GDPD2, GFOD1, GGCX, GGT5, GGT6, GHR, GIGYF2, GJA4, GLB1, GLYR1, GMPS, GNAL, GNAQ, GNAS, GNG10, GNLY, GPC1, GPC4, GPR18, GPR35, GPSM3, GRHPR, GRIK5, GRIN1, GRIN2A, GSDMB, GSN, GSR, GSTK1, GSTM1, GTF3C2, GUCY1B1, H1-10, H1-4, H2AC14, H2AC6, H2BC21, H3C12, H3C4, H4C8, HCK, HDAC5, HDGF, HDIP1, HECTD4, HEPH, HERPUD1, HEXB, HHATL, HIBCH, HIF1A, HIPK2, HIVEP2, HLA-DRA, HMCES, HNRNPAB, HNRNPH1, HNRNPH3, HRAS, HRC, HRH1, HS3ST3B1, HSD11B1, HSPA1B, HSPA2, HSPA4, HSPA5, HSPA9, HTATIP2, HTR1A, IARS1, ICAM2, ICMT, ID2, ID3, IFI27, IFIT1, IFITM10, IFNA14, IFNA2, IFNA21, IFNGR1, IFT172, IFT80, IGF2BP2, IGFBP3, IGFBP4, IGFBP6, IGSF3, IL17RA, IL18, IL1A, IL1B, IL1RAP, IL2, IL36RN, IL6ST, IL7R, IMP4, INA, IREB2, IRF7, ITCH, ITGA1, ITGA3, ITGB3, ITK, ITM2A, ITPA, ITPR1, ITPR3, JAG1, JAK3, JAM3, JMJD4, JMJD6, JUN, JUNB, KAT2A, KAT2B, KCNAB2, KCNB2, KCND2, KCNJ10, KDM1B, KDM3A, KIDINS220, KIF14, KIF1B, KIFC2, KLF4, KLF6, KLF9, KLHL42, KMT2A, KPLCE, KRT222, KRT31, KRT83, LAMP5, LAPTM4A, LARGE2, LARP6, LCN2, LDAF1, LDHAL6A, LEP, LEPR, LGALS13, LGALS3BP, LGI1, LILRA2, LIMS1, LLGL2, LMAN2, LMCD1, LMO2, LMOD2, LPAR3, LPP, LRP5, LSM2, LST1, LTB, LTC4S, LUM, LURAP1L, LZTFL1, MAFB, MAG, MALL, MAML2, MAN2A1, MAOA, MAP2, MAP2K3, MAP3K2, MAP3K5, MAPK1, MAPK3, MAPKAP1, MAPRE2, MAPT, MARCKSL1, MATN2, MATN4, MAZ, MBD1, MBNL2, MBP, MBTPS2, MCL1, MCM2, MCM7, MCU, MED23, MED30, MEGF9, MEIS1, MELK, MELTF, MFAP4, MFSD1, MGST3, MLLT11, MLNR, MLXIPL, MME, MMP13, MMP14, MMP7, MMP9, MORC3, MPDU1, MPP3, MPZL1, MPZL3, MRC1, MRPL28, MRPL30, MRPL45, MRPL46, MRPL57, MRPS26, MS4A6A, MT2A, MTF2, MTHFD2, MTRFR, MUC7, MXRA8, MYB, MYO16, MYO9B, MYOC, NAGK, NAGLU, NCALD, NCAPG, NCAPH, NCOA1, NCOA6, NCOR2, NDC80, NDNF, NDRG1, NDUFA10, NDUFB1, NDUFB5, NEDD9, NELFA, NELFE, NFIB, NID1, NID2, NIN, NIPAL4, NKIRAS2, NKX2-4, NLRC3, NLRP3, NMBR, NME1, NME4, NOD2, NOL4, NOL6, NOLC1, NOTCH3, NPBWR2, NPC1, NPPC, NPY1R, NR2F2, NRARP, NRAS, NRF1, NRG1, NRIP1, NRN1, NSD3, NSMCE3, NTMT1, NUB1, NUCB2, NUDT1, NUDT4, NUDT6, NUF2, NUMA1, NUP43, NUSAP1, OAT, OBI1, OBSCN, OBSL1, OCA2, ODC1, OGG1, OR1I1, OR56B1, OR6Q1, OR7D4, ORAI3, ORC6, OSBPL5, OSER1, P2RX7, P2RY6, P4HA1, PACS1, PAICS, PAIP2, PAK1IP1, PALLD, PAN2, PAPOLA, PARVA, PARVB, PATZ1, PBK, PCCB, PCF11, PCLAF, PCMTD1, PCNA, PCYOX1, PDE1C, PDGFA, PDGFD, PDGFRB, PDGFRL, PDLIM2, PDPN, PDZRN3, PEX11B, PFKP, PGF, PHC2, PHF12, PI16, PI3, PIBF1, PIGC, PIK3CB, PIK3CD, PIK3R1, PIK3R2, PIP4K2A, PIR, PKDCC, PKIB, PKP4, PLA2G12A, PLAG1, PLAU, PLAUR, PLCB1, PLCB2, PLCZ1, PLEKHA5, PLEKHB2, PLEKHF2, PLEKHG2, PLG, PLOD2, PLXNA2, PLXNA3, PLXNC1, PNPLA8, PODNL1, POLG2, POLR1C, POLR2E, POLR2K, POLR2L, POLR3A, POLR3E, POMC, PPARGC1B, PPID, PPM1A, PPM1G, PPP1R13L, PPP1R15A, PPP1R15B, PPP1R16B, PPP1R17, PPP1R2, PPP1R3C, PPP2R1B, PPP2R3C, PPP2R5D, PPP5C, PPP6C, PRAG1, PRC1, PRDM14, PRDX2, PRELP, PRF1, PRKAG3, PRKAR1B, PRKAR2A, PRKCE, PRKCG, PRKCH, PRKCSH, PRKD3, PRKDC, PRLR, PRND, PRORP, PROX1, PRR5, PSEN1, PSMA1, PSMA2, PSMA3, PSMB2, PSMB4, PSMD10, PSMD14, PSMD2, PSMD3, PSMF1, PTBP3, PTDSS2, PTGER1, PTGIR, PTGS1, PTMA, PTPN9, PTPRC, PTPRM, PTPRN2, PXK, PYGL, PYGM, PYGO2, QKI, RAB11FIP2, RAB14, RAB27B, RAB35, RAB4A, RABIF, RAC1, RAD51AP1, RAD52, RAD9A, RAET1E, RAF1, RANBP1, RAPGEF2, RARRES2, RASA2, RASAL2, RASSF5, RBBP5, RBP4, RBPMS, RBSN, RCAN2, RCOR1, RDM1, RECQL, REEP6, REG4, RELB, RELN, RETN, RFLNB, RFX5, RHEBL1, RHOA, RHOB, RILPL1, RIMOC1, RITA1, RMND5B, RNASE10, RNASE3, RNF130, RNF144A, RNF213, RNF40, RNF41, RNF6, RPL13A, RPL22L1, RPL27, RPL34, RPL36, RPL38, RPS10, RPS12, RPS13, RPS14, RPS20, RPS21, RPS24, RPS4Y1, RPS6KA2, RPS6KA5, RPS6KB2, RPS8, RRAGD, RRM2, RSAD2, RSF1, RTKN2, RTN3, RTTN, RUNX1, RWDD3, RXRG, S100A4, S100A6, S1PR3, SALL3, SAT1, SATB1, SBNO2, SC5D, SCD5, SCHIP1, SCIN, SCLT1, SCNM1, SCNN1A, SCRT1, SDHC, SEC11C, SEC24C, SECISBP2L, SELENOW, SEMA7A, SERP1, SERPINB3, SERPING1, SETD5, SETD7, SETDB1, SF3A3, SFI1, SGK3, SH3BP5, SH3GL2, SHMT2, SKA1, SLAMF6, SLC12A6, SLC18A2, SLC19A2, SLC1A5, SLC20A1, SLC25A10, SLC25A38, SLC25A42, SLC29A2, SLC2A1, SLC35A1, SLC38A1, SLC38A10, SLC38A3, SLC43A1, SLC44A1, SLC4A10, SLC67A2, SLC7A6, SLCO2B1, SLCO4A1, SLCO4C1, SLX4IP, SMAD7, SMARCAD1, SMG1, SMOX, SMS, SMTN, SNAI1, SNCAIP, SNED1, SNRPA1, SNRPB, SNRPD3, SNRPF, SNX19, SNX4, SOD2, SORL1, SOX12, SOX21, SP1, SPACA9, SPAG4, SPARC, SPATS2L, SPEG, SPO11, SPON1, SPRED1, SPRY1, SPTBN4, SPTLC1, SRC, SRD5A3, SRGAP2, SRGN, SRI, SRSF12, ST3GAL1, STAC2, STAT1, STEAP3, STIL, STK11, STOM, STX1A, STX3, STX6, SUCO, SUFU, SUGP1, SUN2, SUPT5H, SYCE2, SYK, SYNJ2BP, SYT1, TAB2, TAF1, TAF9, TARDBP, TBC1D16, TBL1X, TBP, TCEA2, TCF4, TCF7, TCP1, TDO2, TENT5A, TESK1, TFDP1, TFPI2, TGFB1, TGFBR1, TGM2, THBS4, THOC7, TIMM23, TIPE2, TIPIN, TLN1, TLR10, TM4SF1, TMEM123, TMEM131L, TMEM231, TMEM243, TMEM97, TMPO, TMPRSS11E, TNFAIP3, TNFRSF14, TNFRSF17, TNFRSF19, TNFSF10, TNFSF15, TNPO1, TNPO2, TOLLIP, TOMM40, TOP2A, TOP6BL, TPCN1, TPX2, TRA, TRAM2, TRAT1, TREM2, TRIB3, TRIM22, TRIM26, TRIM37, TRPM2, TSC22D1, TSPAN4, TSPAN9, TST, TTC39C, TUBA4A, TUBB, TUBB2A, TUBB6, TUBGCP4, TWIST2, TXNDC9, TXNIP, TYK2, UBAC1, UBE2E3, UBE2N, UBE3C, UCHL5, UCP2, UPK1A, UPP1, URB2, URGCP, USH1G, USP32, UTP25, UTP4, UVRAG, VAX1, VCAM1, VDAC1, VIM, VPS4B, VPS52, VWF, WARS2, WASF3, WDR1, WDR62, WEE1, WFIKKN2, WHR1, WIPF1, WIPI1, WNT8A, WT1, WWC1, XPO1, XPO6, XRCC5, XRN2, XYLB, YES1, ZBTB18, ZFP36L1, ZNF133, ZNF22, ZNF257, ZNF277, ZNF532, ZNF652, ZNF703, ZNF770, ZNF827

Column: ADVS-8-2101458-s006.xlsx-S_Table_8_1_TCGA-Unnamed_105
Caption: Supporting Table 8.1  Click here for additional data file
Genes (1075): ABCA1, ABCB10, ABCD3, ABHD16A, ABHD8, ABLIM2, ABLIM3, ACAA1, ACADSB, ACAN, ACOX1, ACP1, ACTA1, ACTB, ACVR2B, ADAM10, ADAM15, ADAMTS2, ADGRE1, ADGRG7, ADIPOQ, AFAP1L1, AFF3, AGTR1, AHCTF1, AIFM2, AKAP7, AKR1A1, AKR1B1, AKR1C3, AKT1S1, ALDH1A3, ALDH3B1, ALOX5, ALPK3, AMD1, ANGEL1, ANGPT2, ANKDD1A, ANKMY2, ANKRA2, ANKS1A, ANOS1, ANP32B, ANXA5, AP1S2, AP3D1, AP5M1, APOC3, APOL2, APP, AQP8, ARG1, ARHGAP24, ARHGAP29, ARHGAP45, ARHGAP5, ARHGDIG, ARID1B, ARL5A, ARMC6, ARMCX1, ARMCX2, ARPC1A, ARX, ASNS, ATAD2, ATAT1, ATP11B, ATP1B1, ATP5F1E, ATP5MG, ATP5MJ, ATP6V1C1, ATRX, AURKA, AVP, BACH1, BACH2, BARD1, BASP1, BBS2, BCAP29, BCAS4, BCAT1, BCR, BEX3, BIVM, BLVRB, BNIP3, BNIP3L, BPGM, BPNT2, BRAF, BRAP, BTG1, BTG2, BTLA, BUB3, BYSL, C1QB, C1QBP, C1R, C1S, C1orf115, C1orf122, C2, CA8, CALM2, CAMK4, CAPN1, CAPN2, CAPN9, CAPRIN1, CAST, CAT, CATIP, CAV1, CCAR1, CCBE1, CCDC59, CCDC68, CCL20, CCN2, CCNH, CCPG1, CCT3, CCT4, CCT5, CD19, CD1D, CD300E, CD36, CD40LG, CD46, CD48, CD5, CD52, CD59, CD74, CD79A, CDC23, CDC40, CDC42SE2, CDC50A, CDH1, CDIN1, CDK1, CDK17, CDK18, CDK2, CDK2AP1, CDK7, CDKN1A, CDKN1B, CDKN1C, CDKN2A, CELF2, CEMIP, CENPA, CENPQ, CEP83, CERK, CERS6, CFB, CFH, CFI, CFLAR, CHAD, CHCT1, CHEK2, CHN2, CHRNB1, CHST8, CINP, CIP2A, CISD1, CISH, CKLF, CKMT1A, CKMT2, CKS1B, CLDN1, CLDN10, CLDN11, CLDN19, CLDN23, CLDN5, CLEC3B, CLIC2, CLPP, CLPTM1L, CMIP, CMKLR2, CNKSR2, CNN2, COL12A1, COL3A1, COL6A1, COLEC10, CORO2B, COX15, COX4I1, COX4I2, COX5A, COX5B, COX6C, COX7A2, COX7B, COX7C, COX8A, CPA4, CPLX2, CPNE5, CPSF2, CPSF6, CR1, CRAT, CRCT1, CREB1, CREB3L4, CREG1, CRISPLD2, CSK, CSMD3, CSRP1, CTDSPL, CTH, CTNNA2, CTSF, CTSK, CUBN, CUL1, CUL2, CUL7, CX3CL1, CXADR, CXCL16, CXCL8, CXCR4, CYB561, CYBB, CYLD, CYP2E1, CYP4F2, DAO, DAP3, DAXX, DCTN5, DCTN6, DDB2, DDX60, DEFB1, DENND1B, DES, DGKI, DHFR, DIP2C, DIS3, DLC1, DMTN, DNAJA2, DNAJC6, DNALI1, DNM1, DNM2, DOCK9, DOK3, DOLK, DPT, DPY19L1, DPYSL3, DUSP5, DXO, DYNLL1, EBF3, ECE1, ECH1, EEA1, EGLN1, EGLN3, EHD1, EHD4, EHF, EIF2AK2, EIF2S1, EIF2S3, EIF4G3, ELAC2, ELAVL1, ELK3, ELL, ELL2, ELMO2, ELOVL1, EMB, EMP1, ENO2, ENTPD6, ENTREP1, EPB41L2, EPHA1, EPHA2, EPHB1, EPHB4, EPHX1, EPS8, ERCC6L, EVL, EXOSC9, EXTL3, FAM120A, FAM174B, FAS, FBXO32, FCRLA, FDCSP, FDX1, FES, FGD6, FGF13, FGF18, FGF3, FGFBP1, FGFR2, FGL2, FHL1, FN1, FOS, FOXC1, FOXF1, FPR1, FRAT2, FTH1, FURIN, FUT7, GABARAP, GABARAPL1, GALNT3, GAPDH, GART, GATC, GCAT, GCC2, GDAP1, GDI2, GEMIN2, GGT1, GID8, GINS1, GLG1, GLT8D2, GLUD1, GM2A, GNAQ, GNB1, GNG2, GNG7, GNG8, GOLT1A, GP9, GPR137B, GPR174, GPX1, GRB7, GRIN2A, GRIN2B, GSDMD, GSTA4, GSTT1, GTF2H4, H1-0, H1-2, H2AC6, H2AZ1, H3C1, H3C3, H3C6, HACD2, HAT1, HBEGF, HBS1L, HCRT, HDAC1, HEBP1, HELLS, HERC1, HES1, HES5, HEY1, HILPDA, HINFP, HIVEP2, HK1, HLA-DPA1, HLA-DQA1, HMBOX1, HMGA1, HMGN3, HMMR, HNF4A, HNMT, HNRNPH1, HNRNPU, HOOK1, HOPX, HOXA3, HOXB3, HOXB5, HOXC5, HP, HPGDS, HPSE, HR, HRAS, HRK, HSP90AA1, HSPA12A, HSPA1B, HSPA4, HSPB2, HTR1B, HTR2A, ICA1, ID2, IDH1, IDH3A, IFI6, IFNA4, IFNAR1, IGF1R, IGF2BP3, IGFBP1, IGFBP3, IGFBP5, IGSF6, IL11, IL15, IL1R1, IL24, IL36A, IL36R, IL6, INCENP, ING2, INPP4B, INPP5B, INTS5, IRX5, ISCU, ISG15, ITGA2, ITGB8, ITPR2, ITPR3, IVNS1ABP, JAG2, JUN, KANK1, KAT2B, KBTBD11, KCNAB3, KCNE4, KCNJ12, KCNK1, KCNK17, KCNK5, KCNQ3, KCNV2, KDM1A, KDM5C, KHDRBS3, KIAA0513, KIAA2013, KIDINS220, KIF22, KIF3C, KIR2DL5A, KLF16, KLK6, KMT2E, KNG1, KPNB1, KRR1, KRT15, KRT19, KSR1, L3MBTL2, LAD1, LAMB3, LAMP1, LATS1, LDB3, LDLR, LEP, LGALS1, LGALS14, LGI2, LHFPL6, LILRA3, LILRB3, LIN37, LIN7A, LINS1, LLPH, LMNA, LMNB1, LMO4, LNX1, LPIN3, LRPAP1, LRPPRC, LRRC4, LRRC42, LRRFIP1, LRRTM2, LRTOMT, LTB, LY86, LY96, LYN, LYPLA2, MAB21L1, MACROD2, MAD1L1, MAF, MAF1, MAFF, MAGEA3, MAN2A1, MAP3K1, MAP4K1, MAPK1, MAPK3, MAPK7, MAPK8, MAPK8IP2, MAPKAPK2, MARCO, MBNL1, MBNL3, MBOAT2, MC4R, MC5R, MCM2, MCM6, MCOLN2, MEAK7, MED14, MEIS1, MEOX2, METAP2, MICU1, MIF, MITF, MKRN1, MLANA, MLLT3, MLPH, MMP2, MMP3, MMS22L, MNDA, MOB3A, MOS, MOXD1, MPI, MRC1, MREG, MRPL27, MS4A1, MSRB1, MT1G, MTDH, MTHFSD, MTREX, MTUS1, MUTYH, MX1, MYCN, MYD88, MYDGF, MYL9, MYLIP, MYOF, N4BP1, NAGLU, NAP1L5, NAPA, NAPG, NARF, NARS1, NAT1, NAT2, NCAPG, NCEH1, NDP, NDST2, NDUFB11, NDUFB2, NDUFS2, NDUFS3, NECTIN2, NEFM, NEK1, NIP7, NIPSNAP2, NLK, NLN, NMRK1, NOCT, NOD1, NOLC1, NOTUM, NPDC1, NPNT, NPR3, NPY, NPY1R, NPY2R, NR4A1, NRCAM, NREP, NSG1, NT5E, NUDT10, NUDT21, NUMA1, NUP133, NUSAP1, NXPE3, OAZ1, OMP, OPTN, OR10H4, OR2A1, OR2L2, OR7G1, OR9I1, ORMDL1, OSBPL1A, OSMR, OTUD1, OTUD4, OVGP1, OVOL2, P2RX4, P2RY10, P4HB, PACC1, PAFAH1B1, PAIP2, PALMD, PAM, PCDH1, PCDH11Y, PCDHA13, PCMT1, PCYT1A, PDCD1LG2, PDCD2, PDE6H, PDK1, PDLIM1, PDS5B, PDZD4, PDZK1IP1, PEBP1, PELI1, PER3, PFKFB3, PFKL, PGAP2, PHACTR1, PHGDH, PHLDA2, PI3, PIAS4, PIGM, PIK3CD, PIK3R3, PIM3, PIMREG, PIP5K1A, PKD2, PKIA, PKN2, PLA2G4A, PLAC8, PLAU, PLAUR, PLCE1, PLCL1, PLD3, PLEK, PLEKHG4, PLOD2, PLPP3, PLPPR3, PLSCR3, PMAIP1, PMM2, PMP22, PNISR, POLD3, POLE, POLR2F, PON1, POP1, POSTN, POU3F1, PPA2, PPAN, PPARD, PPM1B, PPM1E, PPP1R11, PPP2R2B, PRAP1, PRKAB1, PRKACA, PRKAR2A, PRKAR2B, PRKG1, PRKRA, PROM1, PROM2, PRR4, PRRT2, PRRX1, PRSS22, PRSS23, PSD3, PSMA2, PSMA3, PSMB3, PSMB5, PSMD11, PSMD4, PSTPIP1, PTBP3, PTGDR2, PTGDS, PTK2B, PTPN1, PTPN6, PTPRJ, PTPRN2, PXN, RAB21, RAB33A, RABGGTB, RAC1, RAD51AP1, RAD52, RAF1, RAG1, RAI2, RALGDS, RANBP2, RAP1GAP2, RAPGEF3, RARRES1, RASGEF1C, RBP1, RBP4, RBSN, RBX1, RCAN2, RCHY1, RDH10, RDH11, RELA, RFC1, RFC5, RGS10, RHOF, RIOX2, RITA1, RNASEH2A, RNASEL, RND3, RNF138, RNF149, RNF24, RNF39, RO60, ROCK2, RPA1, RPL26L1, RPL27A, RPL35A, RPL39, RPL8, RPS12, RPS15, RPS17, RPS25, RPS27A, RPS9, RPTOR, RRAS2, RRM1, RSF1, RTCA, RTRAF, RXYLT1, RYR1, RYR3, S100A2, S100A7, S100A8, SAA4, SAP30L, SAR1A, SARAF, SART1, SASH1, SCFD1, SCNN1B, SDC4, SEC23B, SEC24C, SELE, SELENOP, SEMA5A, SEMA6D, SERINC5, SERPINB6, SERPINC1, SET, SETBP1, SETD1B, SFN, SFPQ, SFRP1, SGMS1, SH3BGR, SH3BP1, SH3BP2, SH3GL3, SHB, SHCBP1, SHD, SIGLEC1, SIGMAR1, SIX2, SKAP2, SLBP, SLC12A8, SLC22A7, SLC24A1, SLC25A17, SLC25A36, SLC26A7, SLC27A1, SLC29A3, SLC2A4, SLC35B4, SLC39A14, SLC44A5, SLC46A3, SLC6A5, SLC6A8, SLC7A5, SLFN5, SMARCA1, SMARCA5, SMARCAD1, SMC2, SMG1, SMIM5, SMPD1, SMPDL3B, SMR3B, SMURF2, SNAPC4, SNRPB2, SNRPD3, SNX2, SOX2, SOX5, SPACA9, SPARC, SPC25, SPDL1, SPG7, SPHK1, SPINDOC, SPINT2, SPNS2, SPOCK2, SPR, SPRR1A, SREK1, SRMS, SRPX2, SRSF1, SRSF2, SRSF7, ST14, ST6GALNAC4, STAP1, STAT5B, STK11, STK25, STMN1, STPG1, STT3A, SULT1A4, SULT1B1, SUPT20H, SVIL, SYDE2, SYNPO, SYT4, TAF9B, TALDO1, TANK, TAP1, TBC1D15, TBC1D4, TCEA1, TCEAL1, TCEAL8, TCF7L1, TCTN3, TDRKH, TEKT5, TENM4, TESC, TEX22, TFAP2C, TGFA, TGFB1I1, TGFBI, TGIF2, TGS1, THBS1, THBS2, TIAL1, TIPARP, TIPIN, TJP3, TK1, TK2, TLK1, TLN1, TM4SF1, TMEM109, TMEM176A, TMEM248, TMEM255A, TMEM87B, TMEM97, TMOD3, TMPO, TNFAIP2, TNFAIP6, TNFRSF25, TNFRSF8, TNFSF12, TNPO1, TOGARAM1, TOM1L1, TOX3, TP53I13, TPM2, TPP1, TPR, TPSB2, TRAF2, TREM1, TRIB1, TRIP12, TRMU, TRPC1, TRPS1, TSC1, TSC2, TSC22D3, TSSK6, TTC19, TTC3, TTC38, TTC39A, TTC39C, TUBA1C, TUBA3E, TUBB, TULP4, TUSC3, TUT7, TWF1, TWSG1, TXNDC9, TXNL1, TXNL4A, TYRO3, UBE2C, UBE2D3, UBE2M, UBE2S, UBE2T, UBP1, UBQLN4, UBXN1, UCP2, UCP3, UGCG, UGT8, ULBP2, UNC119, UNC50, UPK1B, URI1, USP15, USP16, USP3, USP31, USP37, UTY, VASH2, VAV1, VCX, VIM, VKORC1L1, VLDLR, VPS13A, VPS28, VPS37A, VTA1, VWF, WDR4, WDR77, WIF1, WNT5A, WNT8B, XPO6, XRCC5, XYLB, XYLT1, YAF2, YRDC, YWHAB, ZBTB42, ZBTB46, ZC3H12C, ZC3HAV1, ZFAND5, ZFHX3, ZFP36, ZFP36L2, ZFR2, ZFY, ZIC5, ZIM2, ZMAT5, ZMYND19, ZNF18, ZNF20, ZNF365, ZNF436, ZNF513, ZNF536, ZNF585A, ZNF592, ZNF609, ZNF7, ZNF768, ZNG1B, ZNHIT1, ZPBP, ZW10, ZYX

Column: ADVS-8-2101458-s006.xlsx-S_Table_8_1_TCGA-Unnamed_106
Caption: Supporting Table 8.1  Click here for additional data file
Genes (1050): AAK1, ABCA6, ABHD3, ABRAXAS1, ABTB3, ACAA2, ACAD9, ACADM, ACAP2, ACBD3, ACOT7, ACOX2, ACP3, ACSF2, ACSL1, ACSL4, ACSM1, ACTA2, ACTB, ACTN1, ACTR2, ADARB1, ADD1, ADGRG3, ADGRG6, ADM, ADM2, ADORA3, AGPAT2, AGR2, AGTR1, AIMP2, AKAP12, AKAP5, ALAD, ALCAM, ALDH1A3, ALG13, ALKBH4, AMDHD1, AMN, ANKH, ANKHD1, ANKRD13D, ANKRD17, ANKRD49, ANOS1, ANP32E, ANTXR2, AOC3, AP1S2, AP2A2, AP2S1, AP4S1, AP5S1, APC, APH1A, APOA2, APOO, APRT, AQP1, ARFRP1, ARHGAP18, ARHGAP19, ARHGAP4, ARHGEF9, ARSI, ASNS, ASPH, ATF1, ATF3, ATL2, ATM, ATOX1, ATP1A3, ATP23, ATP2B1, ATP2C1, ATP5PB, ATP6V0A1, ATP6V1B2, ATP6V1G1, ATP6V1H, AURKA, AVPR1A, AVPR2, AXIN2, AXL, B2M, B3GNT6, B4GALT6, BAD, BAZ1A, BBS12, BCAR1, BCAS2, BCL11A, BCL2, BEST1, BHLHE40, BIRC3, BIRC5, BLK, BLVRA, BMS1, BNC2, BUB1, C11orf96, C12orf60, C1QA, C1QC, C1R, C3orf38, C3orf80, CABLES1, CADM1, CALB1, CALY, CAND2, CANX, CAPN2, CAPS, CARD11, CASK, CASP1, CASP4, CASP8, CASP9, CAST, CAT, CBX5, CCDC112, CCDC171, CCDC32, CCDC42, CCDC6, CCL7, CCN2, CCN4, CCN5, CCN6, CCND2, CCNG1, CCNI, CCNYL1, CCT3, CCT5, CD14, CD180, CD207, CD302, CD58, CD83, CDC42BPA, CDC50B, CDCA8, CDK12, CDK2AP2, CDKL5, CDKN2C, CECR2, CEL, CEMIP2, CENPE, CENPN, CENPU, CEP170, CEP290, CERS6, CETN3, CGGBP1, CGNL1, CHCHD4, CHL1, CHMP2A, CHRNA7, CHST1, CIART, CITED2, CKAP2L, CLASP1, CLDN1, CLDN6, CLDN7, CLEC2D, CLOCK, CLU, CLVS1, CMA1, CMPK2, CMSS1, CNOT4, CNR1, COL1A2, COL21A1, COL3A1, COL4A5, COPE, CORO1C, COX5B, COX6A1, CPD, CPNE1, CPOX, CREB1, CREB3L1, CREB5, CREBBP, CREBZF, CRIM1, CRK, CRYAB, CSF2, CSK, CSRNP3, CST7, CSTF1, CTC1, CTNND1, CTSF, CTSL, CUL4B, CXADR, CXCL1, CXCL10, CXCL9, CYB561, CYBA, CYP1A1, CYP1B1, CYP2C9, CYP4V2, CYP7B1, DACT2, DAG1, DAP3, DAPK1, DBF4, DCAF16, DDX24, DDX27, DDX5, DDX52, DENND5A, DENR, DERL2, DGCR2, DGUOK, DHRS2, DHX57, DIAPH3, DLC1, DLGAP5, DMTN, DNAJB1, DNAJC3, DNER, DNMT1, DNMT3A, DNPH1, DNTT, DOCK4, DPPA4, DRAP1, DRC8, DSG3, DUSP10, DUT, DVL3, DYNC1I2, DYNLL2, DYRK1A, DYRK2, E2F3, E2F7, EAF2, EDEM1, EED, EFEMP1, EFEMP2, EFNA3, EGFR, EGLN2, EGR2, EGR4, EIF2AK2, EIF2B3, EIF3E, ELF5, ELOC, ELOF1, ELOVL4, EMC7, EMP1, EMP3, ENC1, ENPP2, ENTPD5, EP300, EPAS1, EPC2, EPHA8, EPHB1, ERAP1, EREG, ERF, ERRFI1, ESRP1, ESRRA, ETF1, ETNPPL, ETS2, EVA1B, EVX2, EXOC5, EXTL3, EZH2, FABP1, FADD, FADS1, FAM217A, FAM229B, FAM86B1, FANCG, FANCI, FASTKD1, FCGR2A, FCGR2B, FEM1B, FGD4, FGF11, FGF23, FGFBP1, FGL2, FGR, FHL2, FIGNL1, FLVCR2, FMO5, FN1, FOS, FOXA3, FOXC1, FOXO1, FPR2, FREM2, FSCN2, FXYD6, FXYD7, FZD1, G3BP2, GAB2, GABRD, GADD45A, GADD45B, GALNT12, GALNT9, GART, GAS2, GBP7, GCH1, GDF15, GDI1, GFRA1, GGCX, GINS2, GJB3, GKAP1, GLUD1, GM2A, GMFG, GNAT1, GNB2, GNL3L, GNRH1, GOT2, GP2, GPR137B, GPR37, GPR84, GPRIN2, GPX3, GRB10, GRIN2B, GRIN3B, GRM3, GRM5, GRN, GZF1, H2AC4, H2AC8, H2AZ1, H2BC9, H3C4, H3C6, H4C3, HAS2, HAUS5, HAVCR1, HCCS, HCRTR1, HDAC2, HECTD3, HEPH, HEY1, HIC2, HIPK3, HIRIP3, HK2, HLA-G, HMGA1, HMGA2, HMGN4, HOXD10, HPN, HS3ST5, HSD17B11, HSH2D, HSP90B1, HSPA4L, HSPE1, HSPG2, HSPH1, HTR1D, HTR2B, HTR3A, ID1, IFNA16, IFNA5, IFNAR2, IFNB1, IFRD1, IGF1R, IGF2BP2, IGSF1, IL13RA1, IL15, IL1R1, IL1R2, IL2RG, IL32, INHA, INHBE, INKA2, INMT, INPP5K, INSIG2, INTS8, ISCA2, ITFG1, ITGA2B, ITGA4, ITGAL, ITGAV, ITGB4, ITM2A, ITPR1, JAG2, JAGN1, JAK3, JOSD1, JPH3, JUN, KAZALD1, KAZN, KBTBD11, KCNH7, KCNJ15, KCNK2, KCNMB2, KCNN3, KCNT2, KDELR3, KIF22, KIF23, KLF1, KLF10, KLF3, KLF9, KLHL18, KLHL24, KLHL34, KLHL35, KNL1, KRT13, KRT23, LAMA4, LAMB1, LAMC3, LARP7, LCP1, LDOC1, LGALS16, LGALS4, LGALSL, LGI3, LGR6, LIG3, LMAN1, LOXL3, LRATD2, LRP3, LRR1, LRRC56, LRRC8C, LRRFIP1, LTB, LTC4S, LY96, MAD1L1, MAEA, MAGEB2, MAGEC2, MALT1, MAN1C1, MANBA, MAP2K4, MAP4K1, MAP4K5, MAPK11, MAPK3, MAPK8, MAPK9, MAPKAP1, MAPT, MATN2, MED13, MED13L, MED21, MED31, MELK, METTL18, METTL3, MFAP4, MICAL2, MID1, MIF, MIPEP, MKI67, MMP12, MMP15, MOCOS, MORF4L1, MOS, MPDU1, MPDZ, MPL, MPP3, MPV17, MPZL2, MRC1, MRPL18, MRPL41, MRTFB, MRTO4, MS4A1, MSANTD3, MSH2, MSH5, MSRB2, MSRB3, MT1F, MTM1, MTR, MX2, MYBL2, MYBPH, MYC, MYH10, MYH7, MYO9B, MYOD1, MYT1, N4BP2L2, NAALADL1, NAP1L1, NAP1L3, NBN, NCF1, NCK1, NCOA6, NDUFA10, NDUFA2, NDUFB5, NDUFB7, NEBL, NEDD9, NEFM, NEK6, NELFE, NEO1, NFIB, NFIC, NFIL3, NFKBIA, NFS1, NGF, NHLH1, NID1, NKTR, NKX2-1, NLE1, NME1, NOC3L, NODAL, NOP16, NOP53, NOTUM, NOVA2, NPPC, NPTXR, NPY1R, NR3C1, NUDT14, NUDT21, NUMB, NUP88, NUPR1, NXNL2, NXPH2, NXT2, OAS2, OAZ2, ODF2, OIP5, OLFML1, OMP, OPRK1, OR1D2, OR1M1, OR2J3, OR4E2, OR5I1, OR7D2, OR9Q1, ORAI2, ORC5, OS9, OSBPL3, OTULIN, P4HB, PADI2, PANK2, PAPOLA, PAPPA, PAQR8, PARD3, PAX9, PAXIP1, PCDHA13, PCLAF, PCNA, PDCD4, PDCD5, PDCD6, PDE4DIP, PDHA1, PDIA3, PDK1, PDK4, PDLIM4, PDPR, PDX1, PDXK, PEAK1, PERP, PEX7, PFKM, PGAM1, PGAP2, PGCKA1, PGLYRP1, PGM1, PHAX, PHB1, PHB2, PIGF, PIK3R3, PIP5K1A, PLA2G1B, PLD1, PLEKHF2, PLLP, PLPP1, PLSCR1, PLXNB1, PLXNC1, PMP2, PMP22, PMS1, PNPLA3, POLD3, POLE2, POLE3, POLR2A, POLR2G, POT1, POU2F2, POU4F1, PPARD, PPDPF, PPFIA4, PPOX, PPP1R10, PPP1R15A, PPP1R3C, PPP1R3D, PPP3R1, PRC1, PRDX2, PRG4, PRIM2, PRKAR2B, PRKCA, PRKCG, PRMT1, PRMT2IP, PROM2, PRPF31, PRPF4, PRPF40B, PRR15L, PRRG4, PSAT1, PSIP1, PSMA3, PSMA4, PSMB4, PSMB6, PSMD12, PSMD5, PSMD6, PTEN, PTGES3, PTGS1, PTGS2, PTHLH, PTK2, PTMA, PTPN6, PTPN7, PTPRN2, QPCT, RAB17, RAB20, RAB27B, RAB31, RAB33A, RAB35, RAB38, RAC1, RAC3, RAD17, RAD51, RAD54L, RADX, RANBP3, RANGAP1, RAP2B, RAPGEF2, RAPGEF6, RASA1, RASGRF1, RASSF5, RBBP8, RBP1, RC3H2, RCL1, RDH16, REEP5, REG3A, REG3G, RERE, REX1BD, RFC1, RFC3, RFX5, RGS17, RGS2, RGS20, RGS7, RHEB, RHOA, RHOB, RHOBTB3, RIOK1, RIT1, RMI2, RNF144B, RNF34, RNF41, RO60, RP2, RPA2, RPL13, RPL27A, RPL37, RPL39L, RPL41, RPP40, RPS10, RPS15A, RPS20, RPS26, RPS6KB2, RRAGD, RRM1, RRM2, S100A1, SACK1D, SALL1, SCRG1, SDF2L1, SEC24B, SEC24D, SEC31A, SEH1L, SELPLG, SEMA3D, SEMA5B, SERINC3, SERPINA1, SERPINA3, SERPINB9, SERPINE1, SERPING1, SETD2, SF3A2, SF3B2, SGCE, SGPP1, SH2B1, SH3BP4, SH3GL2, SHMT1, SIK1, SIK3, SINHCAF, SKA2, SKP2, SLC10A5, SLC12A1, SLC12A7, SLC16A1, SLC16A3, SLC1A1, SLC22A4, SLC23A2, SLC25A20, SLC25A23, SLC25A33, SLC29A1, SLC35A1, SLC35B3, SLC38A4, SLC38A5, SLC6A14, SLC7A6OS, SLC9A1, SLC9A4, SLCO2A1, SLF2, SMAGP, SMARCA4, SMN1, SMURF2, SMYD3, SNAI3, SND1, SNRNP70, SNRPD1, SNTB2, SOCS2, SOHLH2, SON, SORL1, SOS1, SOX1, SOX2, SP110, SP140, SP5, SPEF2, SPINK1, SPRED2, SPTBN1, SPTLC2, SRC, SRGAP1, SRGN, SRRM1, SRSF1, SRSF3, SRSF5, SRSF7, SSR1, SSU72, ST7L, ST8SIA4, STEAP1, STK39, STX6, STXBP6, STYXL1, SULT1E1, SVEP1, SYF2, SYNPO, TAB3, TACC1, TAF3, TAP1, TAP2, TBC1D30, TBC1D9, TBL2, TCAIM, TCF12, TEAD1, TERF2, TEX10, TFAM, TFB2M, TFDP1, TFRC, TGFB1, TGFB2, TGFBR2, TGIF1, TGM3, THBD, THPO, THRA, TIFA, TIMMDC1, TIMP2, TIMP3, TK1, TKTL1, TLE2, TLE4, TLR1, TLR3, TLR7, TMCC1, TMCC3, TMCO1, TMEM116, TMEM14C, TMEM179B, TMEM184C, TMEM185B, TMEM186, TMEM252, TMEM43, TMEM63A, TMEM74B, TMOD1, TMTC2, TNF, TNFAIP8, TNFRSF1A, TNFSF4, TNS1, TNS3, TOMM22, TOMM7, TONSL, TP53BP1, TP53BP2, TPD52L1, TPH1, TRAF3IP3, TRAP1, TRIB3, TRIM36, TRIM47, TRIM65, TRIM67, TRRAP, TSC2, TSPAN12, TSPAN5, TSPAN8, TTC3, TTC39A, TUBB2A, TUBB2B, TULP3, TXNRD1, TXNRD2, TXNRD3, UBE2A, UBE2C, UBE2D1, UBE2J1, UBE2S, UBE2V2, UBE2W, UCHL5, UCK2, UGDH, UGT2B15, UHRF1, UPF2, UQCRB, USF2, USP47, UTP23, VAMP1, VAT1, VAV3, VCAN, VDR, VEGFD, VKORC1, VSIR, VSTM1, VWCE, WDFY3, WDHD1, WDR1, WDR26, WIPF2, WNT2, WNT2B, WSB2, XBP1, YBX3, YES1, YPEL5, YWHAH, ZBP1, ZBTB16, ZC3HAV1, ZEB2, ZFHX2, ZFP36, ZFP57, ZKSCAN1, ZKSCAN5, ZMPSTE24, ZMYM4, ZNF184, ZNF226, ZNF236, ZNF440, ZNF550, ZNF599, ZNRF2
